Paper: PMC7059188
Gene lists read by software from the paper's tables and supplementary files (Rummagene). Names were converted to human gene symbols, whatever the organism studied; row order is not kept.

Column: fcell-08-00126.nxml--Molecule
Caption: induced in CNT-exposed mouse, rat, and human lungs. The representative studies are listed in **Table 1**  CNT-induced pathological factors in rodent lungsTNF-αIL-1αIL-1βIL-6IL-12IFN-γCCL2CCL3CXCL1CXCL9IL-4IL-13IL-5TGF-β1PDGF-AIL-10CCL11CHIATIMP1OPNMMP12CollagensCollagen ICollagen IIIFibronectinIL-25IL-33TSLPHMGB1
Genes (17): CHIA SPP1 MMP12 IL4 PDGFA CXCL1 TSLP CCL11 CCL3 IL6 CXCL9 HMGB1 IL5 CCL2 IL13 IL10 TIMP1
